Source: Rummagene, which extracts columns of genes from supplementary tables. Genes are given as human symbols even where the study used another organism, and not in the table's order.

Genes (224): UBC, PSMD6, PPP2R1A, WTIP, GAPDH, ALDOB, LIMD1, GLUD2, SLC5A12, PGK2, PSMF1, ELOB, PKM, PSMB1, PSMD12, IFNG, UBB, AJUBA, HK1, NUP98, PYCR2, CITED2, SEH1L, CD4, ALDH18A1, NDC1, NUP214, EPAS1, IL1B, SEM1, EGLN3, HIF1AN, PSMB6, PSME4, RAE1, NUP85, SEC13, GLUL, PFKL, STAT5A, PSMD9, NUP35, NUP88, HIF1A, IL18RAP, IL18, PFKM, PYCR1, UBA52, HK2, TYK2, PSMA8, PSMA7, NUP58, PSMC5, GLS, PFKFB2, BPGM, PSMA1, CXCL1, PGAM2, SLC5A8, UBE2D1, NUP133, GAPDHS, PSMD7, PSMB11, PRKACB, ALOX12B, SIRT2, GNPDA2, POM121C, OAT, VEGFA, ALDOA, IL23R, PER2, RIMKLB, IL12RB1, IL18R1, PSMA6, PFKP, PSMA4, IL2, GOT2, IL19, IL6, HDAC8, PSMB8, PGM2L1, PSMA2, NUP50, SLC16A1, PSME1, STAT3, PSMD10, PSMC3, STAT4, PIK3CA, NOS2, HK3, PNKD, NUP205, POM121, RIMKLA, CUL2, PSMC2, PSME3, PGK1, JAK2, PSMD2, NUP93, UBE2D2, EGLN2, SLC16A8, LDHC, PSMA3, PSMB2, PFKFB1, STAT1, GNPDA1, NUP160, PPP2CB, CCL2, TP53, PSMD4, ENO2, HDAC1, PSMB3, SIRT3, PSMA5, SOCS3, PKLR, NUP54, PSMD8, EGLN1, GCK, TNF, PSMD13, RELA, RANBP2, IL17F, KYAT1, CXCL9, IL23A, EPO, PIK3R1, PSMC1, IL24, PPP2R5D, EP300, RBX1, SLC16A3, HIF3A, GLUD1, EMB, PSMD1, SLC25A12, NUP188, PSMB4, SIRT1, PSMD3, IL17A, PSMB10, LDHD, CA9, CD3E, NUP210, NFKB1, HDAC3, PSMC4, PGAM1, PSMD14, LDHA, PRKACA, MPO, RPS27A, ITGA3, PSMB9, NUP155, GLS2, GPI, GCKR, HAGH, IL12B, PYCR3, AAAS, NUP43, ENO1, PGP, HIGD1A, HDAC2, PFKFB3, PSMB5, GLO1, PSMB7, PSMC6, ARNT, NUP153, PPP2CA, NUP62, VHL, NFKBIA, ENO3, ELOC, PARK7, PSMD11, UBE2D3, PFKFB4, CREBBP, TPI1, PPP2R1B, SLC16A7, PSMD5, TIGAR, NUP42, ADPGK, LDHB, TPR, NUP107, ALDOC, NUP37, PRKACG, PSME2
Column: 41598_2025_91237_MOESM5_ESM.xlsx-Table1-Supplementary_Table_1_Lactate_metabolism_related_genes

Paper: PMC11865271
